Paper: PMC8458636
Gene lists read by software from the paper's tables and supplementary files (Rummagene). Names were converted to human gene symbols, whatever the organism studied; row order is not kept.

Column: fcvm-08-710053.nxml--Unnamed_0
Caption: widely affect CVDs, and the epigenetic modifications involved in CVD progression are listed in **Table 1**  The known methyltransferases and demethylases involved in CVDs progressionSMYD1/2/3COMPASS (Ash2, WDR5)SETD7MLL3MLL2G9a/EHMT2Blimp-1/PRDMEHMT1/2PRMT5EZH2NSD1DOT1LPTIPLSD1JMJD2AUTX (KDM6A)JMJD3
Genes (10): KDM4A KMT2C NSD1 SETD7 PAXIP1 KDM6B EZH2 DOT1L KDM1A PRMT5
